Paper: PMC10989959 (part 2 of 2)
Source: Rummagene, which extracts columns of genes from supplementary tables. Genes are given as human symbols even where the study used another organism, and not in the table's order.

Column: IMT2-2-e127-s002.xlsx-Table_S2-Unnamed_2
Genes (1137): PSMD1, PCSK1, AKT3, RORA, TAP1, CCL21, VDR, NMB, FGF10, IGF2, ITGB2, IL36R, BPI, BRAF, ESRRA, CD40, XCR1, IL36G, TANK, LTB4R2, AGTR1, NFATC3, TNFSF13, TNFRSF21, DEFB123, IL2RB, CMTM6, IL36B, ILK, INS-IGF2, RIGI, FGF5, CCL11, GNAI1, MICB, SST, RSAD2, TNFSF18, RAET1L, SLIT2, CAT, FLT3LG, NOX5, PTPRC, SEMA4C, VTN, IFNL3, LEP, PSMC2, PSMD10, MC1R, ADM2, DEFB130A, FGFRL1, HBEGF, BMP7, TFRC, DEFB105A, CCK, IL27, SEMA3C, PPP3CC, CSF2, IL22RA1, DEFB115, IL1R2, NPPB, GNLY, HMOX1, BECN1, SEMA6B, PLXNB1, NRG1, AVP, TUBB3, RNASEL, IL25, HTR3C, VIPR2, SLPI, EDN1, CXCL2, FGF4, IL22, CCL19, ORM1, PGLYRP4, CD3E, SFTPA1, TGFB2, HSPA6, MAP2K1, ISG20, PGLYRP1, IL5RA, LACRT, ARRB1, PLXNA3, GREM2, DEFB104B, TNFSF13B, PPP3CA, TNFRSF4, NDP, KLRK1, CER1, S100A13, CX3CL1, TRHR, RBP1, BMP2, LTBR, S100A3, SOS1, SOS2, DEFB135, IL10, JAK1, RFXANK, CCL13, TNFRSF10C, CD19, LTB, MLN, GLP1R, ENG, SAA1, IL36RN, IL16, IFNL2, HMGB1, SH2D1B, PTK2B, IL23R, CCL4, SH3BP2, RAC1, DEFB112, TMSB4X, LEFTY2, NFKBIB, EBI3, S100A8, LTB4R, DEFB107B, VEGFD, NCK2, C5AR1, DEFB131A, GHRHR, RBP4, PTHLH, PRDX1, S100A7, PTH, GHRH, IL6, FCGR3A, SFTPA2, GAL, GRAP2, DEFB1, LCK, CCL27, HLA-C, TNFAIP3, NLRX1, IFNG, MAPK8, VGF, EED, CCR3, FASLG, PRLR, IL6R, S100A6, CXCR6, NGFR, MAVS, SOCS3, CXCL12, IL1B, EDNRB, CXCL16, IL31, ESRRG, HSPA1L, NDRG1, PAEP, HNF4A, HJV, KRAS, BMP8B, HLA-A, EPO, SEMA5B, DEFB116, CCL22, WNT5A, HLA-DMB, PIK3R2, BPIFB1, TACR1, INHBC, FGF8, GLP2R, IFNGR1, SEMA5A, RXRA, CGB8, IL18R1, DUOX2, TNFSF15, CALR, INHBA, NR1I2, DEFB121, FCGRT, DEFA1B, GHRL, PTGER4, SEMA3G, NCK1, B2M, TNFRSF17, VAV1, LCN6, CXCL13, NR1H3, PRLH, TGFBR1, CXCR4, CD48, NOX1, ICAM2, MAPK1, FLT3, TBK1, RXRB, CXCL10, NFATC2, PSMD14, IL3, LGR6, ZC3HAV1, AVPR1B, GH2, PROC, NR2F1, CHUK, IL20RB, LHB, PSMD7, NR2F6, CXCL8, HLA-DQA1, PENK, LEPR, IL11RA, BMP8A, FCER1G, CRP, IFNA6, LTA, SOD1, IL12RB1, KIR3DL1, CXCR2, MTNR1B, IL4, FGF13, JAG1, CD1A, PTGDR2, FPR2, DAXX, ECPAS, PLXNB2, PSME1, SHC2, RABEP2, PPARD, CX3CR1, FGF7, NR1D1, INHBE, SPAG11A, CXCL14, IL13, KLRC4, PAK3, FPR1, RXFP2, HAMP, TRIM22, DEFB113, MAP3K8, MBL2, GIPR, JUND, CD1C, UBXN1, SEMA3E, LCN15, CCL18, CANX, KITLG, GH1, CCR6, LGR5, CNTFR, PTX3, SHC4, PSMC3, HSP90AB1, GPER1, CARD11, XCL2, MC4R, SEMA6C, RAF1, NR4A2, CD4, AR, IL33, GDF3, RFXAP, INSR, FGF1, RASGRP3, PIK3CA, CRHR2, PRF1, LYN, PSMD5, BMP6, NFATC4, PIK3CB, HCK, EREG, PSMD2, FGF17, GNRHR, HTN3, CD247, DEFB124, CCL2, GDF6, IL27RA, TNFRSF11B, RAET1G, PSMD13, CALCA, SERPINA3, RARB, GRK2, LCN12, HLA-G, AVPR2, FGF21, HSPA5, KIR3DL3, RHOA, ACKR4, HCST, CCR7, DEFB118, TPM2, NOS1, IRF7, NR2F2, SSTR5, PTGS2, IL2RA, FGF9, NRG2, PF4V1, TNFRSF18, TRH, SCG2, GDNF, TG, SLC22A17, CTSS, CCL25, DEFB107A, IFNA8, HLA-DPB1, IDO1, TLR1, WFIKKN1, TCF7L2, CALCRL, NCR2, HLA-DQB1, CRH, DEFB126, OSMR, LMBR1L, MUC5AC, FGF22, TNFRSF19, TNFSF4, LALBA, CSH2, NPFF, NRP2, FLT1, CSF2RA, NPPC, SOCS1, PTH2R, EGFR, ADRB2, ALB, KL, IL36A, TAPBPL, ACVR2B, SULT2A1, PROK2, NR3C2, TNFRSF12A, CMTM2, IL31RA, IFNA4, TEC, SEMA3D, IL23A, HRG, TGFB1, XCL1, CDC42, TGFA, RLN1, GZMB, FAS, IL1A, TGFBR3, MC3R, TNFSF8, TLR3, IL4R, MET, FCGR2B, KDR, KLRC3, CASP3, DEFB4A, MAPK3, GPI, DEFB134, CXCL5, CGB7, GRB2, DKK1, NMBR, CSF1, TNC, PF4, TXK, CD209, PLSCR1, SORT1, APOH, IGF1R, INSL4, IL1R1, TNFRSF13C, DEFB103A, PRDX2, MALT1, NR5A2, ANOS1, PTGDR, TAPBP, CD3G, PSME3, KLKB1, HLA-E, GBP2, PTH1R, CRHR1, CXCR5, SCTR, DEFA3, ACVRL1, CR2, TNFSF9, NR1I3, PTAFR, LCP2, RXFP1, NR0B2, IL6ST, BMPR2, SSTR1, RELB, TYK2, S100A10, DEFB125, DUOX1, LEFTY1, HLA-DRB5, TSHB, STC1, PTGER3, HSPA1A, IL2, CCR4, CCL5, CCL1, LGMN, VEGFB, IL15RA, PLXNA4, CMTM8, CYSLTR2, IL33R, FGF23, MAP3K14, IL12B, NFKBIA, GDF11, HLA-DRA, CCNA2, FGFR2, MLNR, TNFSF14, IRF5, MUC4, SEMA7A, PLA2G2A, SFTPD, IL15, TAC1, CLDN4, LAT, PLAUR, NR0B1, PDGFRA, PSMC1, IL17A, IL10RB, ISG15, ULBP1, IFNAR2, NAMPT, LOC102723407, BPIFA1, DEFB4B, PYY, HLA-DOA, KIR2DL1, IKBKE, NR1H2, UTS2B, IL17RA, GCG, PLXNC1, FGF16, PSMB8, IFNB1, GALP, UTS2, HLA-DQA2, CRIPTO, CCR5, CTF1, GIP, CMTM3, TAP2, CD40LG, ELANE, MDK, LPA, GNRH1, GREM1, ORM2, FCGR3B, DEFB114, MASP2, IL19, S100A16, NFKB1, KIR2DL3, CMTM5, ROBO1, PPIA, CCR9, EDN2, RNASE7, OBP2B, CBLC, CXCL11, NRG3, TNFRSF25, MICA, LIMS1, IKBKB, DHX58, CCL3L3, IL13RA1, PDGFC, DEFB108B, RORC, RAC2, PPP3R2, PCSK2, CGB1, HSPA2, NTS, PDGFB, RASGRP1, PAK6, BMP5, BMPR1B, PROCR, TNFRSF8, JUN, INS, NPR3, MAP2K2, GPHA2, CTSL, CSK, JAG2, GCGR, AGT, ZYX, ROBO3, EIF2AK2, TMSB10, UNC93B1, PIK3CG, C3, IREB2, IL7R, VAV3, PPY, PML, VIPR1, LRP1, CXCR3, DEFB106A, BPIFB2, SCT, PPP3CB, AVPR1A, GRP, GHSR, ELN, MR1, QRFP, DEFB103B, PRLHR, CREB1, S100P, SEMA4G, ITGAV, CXCR1, F2R, PLCG2, SDC4, PSME2, TNFRSF10B, C3AR1, PI3, CHIT1, TSHR, LYZ, NPR1, FSHR, DEFB119, NRTN, DEFB127, NR3C1, BPIFA2, SDC1, IL5, PTPN6, CD79B, CD79A, HLA-B, NCOR2, CXCL3, NPY, PRKCA, CGB5, RXRG, APOBEC3C, PRKCQ, PPBP, TLR4, THRB, FGFR3, DCD, FGF20, RXFP3, CCL8, CCR8, GAST, IL37, GDF7, DEFA4, PAK1, HSPA4, CBLB, KLRC1, UCN2, DCK, LEAP2, NEDD4, CYLD, IL7, NFYA, CSF1R, HLA-F, STING1, APOBEC3G, TNFRSF14, IFNA13, IFNA21, TLR7, LILRB3, VEGFC, CCR10, SEMA4D, HGF, NR5A1, OPRM1, NTF4, CMTM4, FGF19, ICOS, THPO, CCL17, FGR, STC2, TSLP, PDGFRB, IGF1, MX1, SH2D1A, THBS1, CD28, OBP2A, PDGFD, BMP3, CD86, SLC10A2, TGFB3, FGF18, RELA, VIP, DEFB128, PIK3CD, FSHB, FOS, FABP6, EDNRA, BPIFB4, SPP1, PMCH, VAV2, IL21, OASL, PGF, NGF, TLR2, TMPRSS6, PGR, CCR1, IFNGR2, DEFB104A, PGRMC2, POMC, S100A9, PPARG, PIK3R3, ECD, NFYB, IRF1, TNFRSF13B, C5AR2, TYMP, CCL24, AKT2, OAS1, IFITM1, ROBO2, RNASE3, NOX4, RAET1E, GNRH2, TRAF3, INHA, ANGPT4, NR1D2, RAC3, CCL4L1, FABP4, MMP12, PRKCB, IFNW1, CLEC4M, IL38, IKBKG, CRLF1, TNFRSF9, KCNH2, SDC2, DEFA6, PIK3R5, MPL, NCR1, IL17RC, FGF2, PDGFA, SLC40A1, PSMC5, NFATC1, TNFRSF1B, STAT3, DEFB110, S100A12, GALR2, IL22RA2, GHR, BTC, MMP9, IL26, BMP4, SDC3, IL21R, TNFSF12, SEMG1, MC2R, CTSE, CTLA4, DEFB132, IFNA5, SEMA6A, GPHB5, DEFB106B, PSMD4, MAPK14, NFKBIZ, APOBEC3H, SEMA3B, PDK1, ULBP3, IFIH1, CXCL9, NOD2, MPO, CALCB, PDIA2, IL10RA, APLNR, SERPIND1, KLRC2, LIF, ESR2, IL24, GSK3B, LIFR, PTGER1, OXT, TXLNA, AGTR2, HSP90AA1, IL13RA2, HRAS, PNOC, F2RL1, NRP1, SPAG11B, LCN8, S1PR1, DEFB129, IL20RA, INPP5D, RARG, HTR1A, KIR2DL4, PLAAT4, EGF, PRTN3, CD70, CSF3R, CCL7, PRL, IL1RN, ESR1, DEFB105B, CYBB, IL20, FYN, S100B, CSF2RB, TRPC4AP, ACVR2A, IFNLR1, CXCL1, OLR1, DEFB136, CSF3, PIK3R1, PLAU, LBP, CMA1, CBL, SHC3, HDAC1, PPP3R1, IL17RE, OSTN, ULBP2, ADIPOR2, HLA-DRB1, NR1H4, S100A7A, APOM, IL9R, HSPA1B, CTSB, UCN, PLCG1, EDN3, PSMD11, CAMP, IGLL5, TNFRSF11A, CCL3, RETN, TYROBP, ARAF, PLXNA2, RLN3, PRKCG, BDNF, S1PR2, PLXND1, PTPN11, THRA, GDF10, OXTR, PTH2, PSMD8, GDF2, CDK4, TGFBR2, AMHR2, PAK2, BPIFB6, UCN3, S100A11, GDF1, PTK2, PSMD6, IL12RB2, CD22, PLTP, HTR3E, FGF3, ELAVL1, HLA-DMA, CMTM7, SEMA3F, TNFRSF10D, LCN1, TRIM5, FGFR1, ICAM1, GFAP, IFNA1, OSM, TNFRSF10A, MASP1, FGA, SEMA4B, KLRD1, MIF, FGFR4, LHCGR, NODAL, SEMA4F, EPGN, RFX5, IRF3, KIR3DL2, IRF9, BMPR1A, FLT4, JAK2, CHGB, PDCD1, TRIM27, PAK4, HTR3A, AZGP1, ITGAL, NEO1, IAPP, PTN, CTSG, PLXNA1, CCN2, ANGPTL4, VEGFA, NFAT5, IGF2R, CD8A, INSL3, ACVR1C, OPRD1, NR4A1, SYK, CD1D, TIE1, RLN2, AMELX, INSL6, MCHR2, SRC, ITK, TCHHL1, IL17RD, HTR3D, NRG4, CCRL2, MX2, SEMA4A, CD1B, NCR3, RARA, TNF, GDF9, CALCR, PAK5, CXCL6, BST2, ADIPOR1, BTK, NFKBIE, NFYC, PSMD3, PDYN, SEMA3A, TFR2, RBP5, BCL10, IFNK, CD3D, MSTN, NOD1, IL2RG, NR2E1, PDIA3, GDF5, TNFRSF1A, CCL20, S100A1, IL18RAP, ARG2, TNFSF10, C5, KNG1, BMP10, SEMA6D, HSPA8, IL17RB, TEK, S100A2, INSL5, HLA-DPA1, ZAP70, PLXNB3, CD81, FGF6, NRAS, STAT1, MANF, HLA-DOB, IFNE, IL1RAP, CCL28, TNFSF11, NOS2, LCN2, PPARA, SP1, CD74, IL9, VCAM1, SSTR2, GALR3, CHGA, HFE, TNFRSF6B, CSH1, IL34, CD1E, SLIT1, PSMC4, IL3RA, EPOR, SHC1, INHBB, IFNL1, MAPT, IL12A, FCN2, C8G, PSMC6, LCN9, RORB, CD72, CNTF, HTR3B, NTF3, IL17F, MTNR1A, VIM, IL18, CETP, TPT1, LTF, NPPA, NUDT6, TLR8, IFNAR1, IL11, BMP15, CD8B, CDH1

Column: IMT2-2-e127-s002.xlsx-Table_S4-Unnamed_1
Genes (1097): TRAIP, ROGDI, PDZK1IP1, KPNA2, CCDC150, RARA, SNCB, CACNA1B, H3C6, DTL, RGS10, RECQL4, RNASE3, ARSK, NOTCH2, TMTC3, FEN1, PTAFR, CELF4, C1orf162, SERP2, STXBP2, YPEL3, CDHR1, NKG7, PAIP2B, KCNB1, UNK, SUCLG2, IL2RG, KDM1A, SLC2A10, FANCG, LST1, HUS1, RNASE6, ARHGAP29, FZD7, DPY19L1, HLA-DPB1, DUSP23, PDZD4, CYTH4, FBXO44, HNRNPA1L3, SACK1D, MYO1G, MORC2, CD3E, SH2D4A, ZNF701, KLHL4, CNTROB, VSTM2B, C5AR2, VAMP2, SNCG, ITPR2, TREM2, KIF18A, NCF2, CKMT1A, UNC5A, CRIM1, ZNF347, BRSK2, TLK1, SLCO1A2, PCED1B, SCIMP, PPARG, GRIN1, TMEM121B, TEDC2, NIBAN1, ARSD, HNRNPL, PAQR6, SYN1, HID1, BEND3, OSM, TMEM179, PTPN6, RGS9, APOL6, NUSAP1, ZNF148, SEMA4D, LILRA2, MYH7B, FRRS1, SPTB, GLIS3, ARPC1B, YIPF5, DOT1L, CHEK1, RASSF8, CBX7, FCER1G, ARPP21, SLC8A2, NAPB, FBXO2, NAALADL2, CCDC28B, E2F2, MCM3, CBLN1, DPYSL4, TMEM97, PPP1R3F, TRIM5, SF3B4, MEX3B, RNFT2, PLEK, PABPC1L2A, ZNF726, TRAF6, GNA15, PPM1K, CDC7, EZH2, RAB11FIP4, LAIR1, CENPM, CCL5, NET1, PHYHIP, LRG1, CCL3, FGF17, CCR5, H2BC15, ESPL1, C1QC, PLSCR1, GZMH, IQGAP1, FPR3, SYCE1, SAFB, CDH6, AMER3, POFUT1, GNGT2, YBX1, GNAL, CCNF, CASKIN1, RFC4, ZBTB8B, KIAA0040, SPATA6, ZNF217, ARSJ, SLAMF6, RIMS3, DVL3, CHTOP, FANCI, IL10RA, CALN1, UBE2T, DPEP2, FANCD2, TROAP, ATAD5, CALU, REST, PDGFC, GPX8, ZBTB12, CD33, MCM7, SFTPC, SAMD1, MAZ, LIG1, PAM, ASCL2, APBB1, SPC25, PCGF2, ASPNAT, SKA1, SFPQ, LRFN2, PALM2AKAP2, ST6GALNAC1, C3, MATK, ASPM, FCGR1A, KIF23, GINS2, PARVG, H4C16, TRPM2, KCNJ11, FAM171A1, SOX4, ELOVL2, TMC8, PLCB2, RTN3, FCGR2A, RAD51, MCFD2, SSRP1, RELN, STAT3, RBMX, IL7, IQGAP3, KIF5A, GRB10, HNRNPD, PRKCZ, IL21R, CSDC2, HNRNPAB, CA12, ALYREF, WSCD2, LGMN, FAM131C, DLG2, RASGRP4, TEF, MUS81, SHROOM3, KIF1A, TMEM273, PTPN7, KIF18B, TLR2, KCNN1, RXRG, ABHD17C, ARHGAP4, LAPTM4A, ARHGEF39, TIMELESS, WDR76, STAC3, SSTR1, BICD1, PRRT1, CH25H, PELI3, SMARCA4, ARHGAP15, FANCE, MNDA, KHNYN, CHAF1A, FANCC, RBM4, IFITM2, C18orf54, MAST1, LAMC1, KCNJ4, H2BC7, KANK2, PALM, HDAC2, TMSB15B, VAMP8, DDX11, ZMYND19, NEGR1, SLC35D1, SOWAHD, CENPK, SLC17A7, FERMT3, CDC25A, H2BC5, C3AR1, TYROBP, AOAH, PNCK, ORC1, DHPS, FTL, TMBIM6, FUT9, ZNF845, CD93, H2BC17, KNTC1, ABI3, ARHGDIB, MYBL2, IL12RB1, AIF1, SCRT1, CDCA8, MCF2, SCML2, CNN3, ABLIM2, LPP, AJUBA, PIMREG, EXO1, EHD2, MS4A6A, VNN2, PSD, REPS2, BYSL, KIF15, PLK1, APOBEC3H, S100A9, BMAL2, FOXM1, COL4A1, STAB1, RAB3A, EXT2, DUSP26, SMAD1, H2AC6, EXOSC9, TSPO, TBXAS1, TICRR, SMIM15, ZNF426, HRH3, CDT1, HLA-DRA, SYP, CDK1, SSBP2, DNAJC3, ILF2, SLC7A7, KIF2C, ADARB2, ILF3, RASGRF1, KCNK12, SLC25A48, SRRM4, MGST2, SLC11A1, AGMO, PTPRS, TMCC2, TCERG1, RREB1, CKS2, CD86, GPR132, ADAM17, CCNA2, MCUB, DBN1, THRA, ZNF367, ENPEP, UTP15, PBK, VAMP1, ARHGAP30, SKA3, ZFTA, FCGRT, GTF2IRD1, JAKMIP3, CACNA1I, BIRC5, NECAB2, HCST, CD4, LMBR1, H2BC18, FKBP9, CD274, SIGLEC7, WAS, ARHGAP9, MTPN, GINS1, SYT15, RPS6KA3, NRP1, CHGA, ADAM12, ELK3, DHX9, DOK3, CYP17A1, CHRNA6, SNX13, ITGB8, UCK2, SAMD9L, WDR62, CORT, FEM1C, RBMS1, FOLR2, KNSTRN, SEC14L5, H2AC7, EGFR, STK32C, NDRG2, MAD2L1, PPP1R3B, DEPDC1B, FAAH, HAUS8, DLGAP5, SOHLH1, SWAP70, FAM13C, CAMSAP3, CDC20, KIF11, STXBP1, CBX2, JAK3, EVC, NEDD9, FBXW4, TRIP13, LATS2, HDIP1, EBI3, SASH3, RIPK1, GALNT9, PDCD1LG2, ERAP1, LYL1, CDCA2, CD3D, GNAO1, ZNF134, RTN1, SH2B3, RUMY4, FCGR3A, FAH, CLEC2L, UPP2, CYP46A1, TMEM151B, VPS72, SNRNP200, DLGAP3, CKAP2L, SAT1, MYT1L, TMED7-TICAM2, SMCO4, H2BC11, TWSG1, ALDH3B1, CCNB2, GZMA, NSG2, TMIGD3, MAPK8IP2, SAPCD2, FAM20A, LILRB4, SIGLEC9, SPRED1, PLCH2, CDH11, DPP4, PRC1, KCTD4, ADAP1, GTSE1, STX1B, B4GALT5, THEMIS2, MYO1F, SVOP, STK17A, GYPC, OSCAR, ALOX5AP, ADAM11, TMEM151A, DHX30, ALDOC, ECT2, MSR1, SLC22A17, OSTF1, PYCR1, NPM2, LILRA5, VAV1, CARMIL2, HS3ST3B1, POLE, SYNGR2, KIF22, SQOR, CBLN2, CTSD, HPCAL4, SV2B, ADAM9, IER3, CCNB1, CCT3, MELK, BIN2, DMRTA2, CELF5, LGALS9, RTBDN, SOX12, MSH3, CD74, PDZD7, CHL1, STOX1, IL10, SGO1, JAML, PAFAH1B3, HYCC1, FMC1-LUC7L2, LAMA2, FUOM, C1QB, SOAT1, ATP6V1B1, NPC2, GPSM1, CYFIP2, LY96, TMEM154, VAX2, CD180, BRD9, GNG12, ARHGDIG, UBE2S, JAKMIP1, RTN4R, YY2, POC1A, LAT2, TIPE2, PIF1, CDCA5, CHRNA9, C1QA, TRAF3IP3, TRPV6, ZBTB42, TK1, DEF6, IL18, RAB3GAP2, CD300LF, EFNB2, SOX11, HERPUD2, NCF1, S100A4, SNX20, ZNF699, UBE2C, MCM2, PIK3CG, CATSPER1, HS3ST4, RNASE2, PLS3, GLG1, CDH22, TCEAL2, PPP1R1A, EPHA2, ZDHHC22, FAM163B, B3GNT5, CSF3R, GRPR, HNRNPA0, RASEF, POLD4, PNMA8B, SEC24D, CACNA2D2, KSR2, APOC2, PPP2R2C, CMTM5, P2RY1, RPS6KA1, ITGB2, EPCIP, CANX, AURKA, SGSM1, SNAP91, E2F1, USH1C, C1QTNF4, YAP1, ACTL6B, HIF1A, EPHB4, H3C4, ZNF682, SERPINA1, ARHGAP18, PPP1CB, NKIRAS2, ZNF12, ITPRIPL2, IL6ST, MID1, WNK2, SPI1, LMAN1, PLEKHB1, ROR1, CD163, CENPH, CD7, VSIG4, NCF4, ACP5, RUNDC3A, PABPC1L2B, HPSE2, NCAPH, CYBA, CCK, RHOJ, FANCA, DENND2D, LILRB3, CD300C, CLEC5A, RASAL1, CCL3L3, SLC25A41, PTCRA, POGLUT3, OSBPL10, KCNIP3, CNNM1, LAPTM5, CD53, HMGB2, ST8SIA3, BATF, KYNU, HAVCR2, PILRA, RASAL3, CD14, GMFG, TRAM1, CSF2RA, SH3GLB1, FXYD5, RHOG, GALNT4, NALCN, CDKN3, TCF3, CST7, SELENON, PIPOX, NRG3, ATP10D, ATXN7L2, PTPN14, S100A8, CRTAC1, KMO, SELENOM, ALKBH2, CBX8, SPTBN2, TBC1D10C, TRAF4, EIF2AK3, CORO6, BAG6, RCOR2, CLDN12, ITGA4, DCAF15, TMED7, ANKRD13B, NLRC4, YPEL4, TUBA1C, SPAG5, DPP10, RNASEH2A, ACSS3, PPP1R14B, SLC8A1, HNRNPA1, CD52, TAGLN3, DNMT1, FNDC3B, FSTL5, LMNB2, CTSB, FUS, TMEM127, INA, ZNF800, ALOX5, BEX2, MXD3, TLCD3B, TNFRSF1B, CAVIN1, ASF1B, CENPW, HHATL, RTKN2, LRP10, SMIM45, WWTR1, ZBED6, CHI3L2, HRH1, VMO1, PVR, TACC3, KIF20A, C2, MMP14, NSD2, NCAPG, ADAP2, SEPTIN3, XPR1, SKAP1, CEP55, ST14, HAMP, KCNIP2, SEC24A, HLF, TYMP, PDIA4, RPN2, CDC6, CD40, CORO1A, TPX2, LYPLA1, SLC22A6, HROB, ATP6V1G2, CDCA7, KHDRBS1, HEG1, FBXO5, DDX39A, SLC30A7, CABP1, KLHDC7B, PDPN, CKMT1B, IL15, ARL11, DEGS2, SHISA7, FBXO39, CALY, ERCC6L, APOC1, WDR41, JPH3, CCRL2, ACBD6, SYN2, MSN, OMG, AK5, CCR1, BCL2A1, PRKCG, ZNF300, SEMA6C, MCM10, CDC25C, KDELR3, ATP8A1, SHISAL1, SLC15A3, HIPK3, RBM10, FBP1, STEAP3, PLK4, VAV3, H1-4, ORC6, ZWINT, ASGR2, RACGAP1, AVPR1A, TANK, IFI30, H4C11, DBF4, RNASET2, CENPE, JPT1, ANO6, ETNPPL, BCAP29, CAMK2D, ETF1, CD300A, MTFR2, CTSC, RIOK1, MMP15, KCNJ9, CAST, ERGIC1, KNL1, LRMDA, ZNF805, FPR1, FAIM2, CMTM7, SCN3B, NAP1L3, H2BC4, SPP1, KLHL32, H1-10, SETDB1, FSTL1, ZC3HAV1, CHRM1, TMEM248, HTRA4, CD37, ENHO, OPALIN, CSTA, BRIP1, SH3GL2, EHMT2, MEOX2, HMOX1, NDC80, MAFB, PHACTR3, CD72, MTA2, ATP5MF-PTCD1, YJEFN3, DNMT3B, LCN15, INTS4, BRME1, MEI1, MEX3A, KCNJ10, TONSL, MCC, ATP2B2, DPYD, NPL, VARS1, RABL3, CPLX2, PPP1R3E, HELLS, SLC1A6, CEACAM21, PGBD1, TCERG1L, BUB1, UBASH3A, PLEKHG1, TMEM150B, LMNB1, CANT1, IL1RAP, PNMA3, HDAC11, FKBP14, H2AC13, S100A11, TNNI2, LILRB2, ELFN2, ZNF860, NTNG2, GBGT1, CFD, FUCA1, SLC33A1, SIT1, SHOX2, RCC1, SPC24, VWA5B2, FBXL16, ABCC8, TNPO1, GPC2, NEK2, CASP8, TOP2A, NT5DC2, HK3, RIPK3, RASL10A, LIN9, DLC1, WDR74, IL16, USP38, CAPG, ITGA2, KCNJ3, SAMD9, GRIN2C, NELFA, PTPN9, KCNK1, TTC9B, MS4A4A, FAM110A, CTSZ, SF3A2, C16orf54, SPATS2, SPINDOC, RELL1, HNRNPA3, PCSK5, CTSS, RAD54L, CD2, HCLS1, ATP1A3, CENPA, GPX1, CPEB3, HMGB3, GABRG1, CHD5, SLAMF8, KIF4A, PSMC3IP, TMOD3, TTK, DNAJC9, KIRREL1, HAPSTR2, CLEC2B, PTGDR2, BTK, TUT1, TRPV2, CNTNAP2, H2AC16, POLR1F, CSNK1A1, SH3GL3, EME1, TMEM81, CD48, PACSIN1, CCL2, CENPF, MIS18A, NEIL3, H3C10, SERPINB1, INAVA, TNFRSF1A, CCL4, AURKB, KLRB1, PTPRT, SEC24B, KIFC1, IL4I1, PTMS, CD8B, CALD1, PAK5, KIF14, NTSR2, PRR3, NAMPT, CDC45, LRRC25, CHTF18, DOCK3, NEK6, CDH2, CLEC7A, EMP1, POLQ, SOWAHA, IGF2BP3, RAB40B, AK4, CDCA3, RBFOX1, PYCARD, LRRC7, TUBB, HJURP, TMEM209, CBFA2T3, CD68, SRGN, GPR65, BUB1B, OIP5, ASPDH, KCNT1, CRYBB1, SPRY1, H2AZ1, SLC25A24, SPSB4, CPLX1, MKI67, HFE, FGD1, CREG1, MSH5, MAP3K8, DMRTC1B, RAF1, TLR3, LGI3, HLA-DMA, OSMR, EPHA10, HLA-DMB, BSN, MUL1, HCK, MND1, ZNFX1, P2RX4, PGGT1B, CALHM6, ULBP3, TRIM56, GPSM3, NUF2, DENND1C, LY86, ARHGAP11A, C19orf38, HS2ST1, SPPL2A, RBFOX3, PTTG1, SPRED2, MILR1, TUBA8, CDIP1, LRTM2, NONO, PCLAF, COL5A2, CENPO, H2BC9, SYDE1, ZNF90, SYK, MYOF, HBQ1
